Gene lists read by software from the paper's tables and supplementary files (Rummagene). Names were converted to human gene symbols, whatever the organism studied; row order is not kept.

Genes (305): ABCE1, ABL1, ACVR2B, AKT2, ALOX15, ANKRD13B, ANP32A, ARHGEF28, ARID1A, ARID2, ARID3B, ARPP19, ASAP1, ASPA, ATM, BANF1, BCL11B, BCL2L2, BCL7A, BIRC5, BMI1, BMPR1A, BOLA3, BTG1, CADM2, CALR, CAND1, CASK, CAV1, CBLL1, CCR5, CCSAP, CDC42SE2, CDH1, CDH7, CDK6, CDKL2, CELF2, CEP43, CERKL, CIAO1, CIT, CLOCK, CLPTM1L, CNNM3, CNNM4, COX20, COXFA4L3, CPEB4, CREB1, CUL3, CXCL8, CXXC4, CYP20A1, DAZAP2, DDX3Y, DGAT2, DHX33, DLC1, DLX5, DNAAF2, DNAJB6, DNTTIP2, DUSP5, DYNLT1, DYRK3, E2F1, E2F3, EDNRA, EGLN1, EN2, ENAH, EXOC2, EXT1, EYA4, FBXL3, FBXL5, FBXW7, FGF2, FLYWCH2, FMNL2, FOXK1, FOXK2, FOXN3, FRK, FYCO1, FZD2, G6PC1, GABRB1, GAS1, GATA6, GDAP1, GET3, GINS4, GLIS3, GLRX2, GNAS, GPCPD1, GPR156, GREM1, GSK3B, GSTO2, GXYLT1, GXYLT2, HECTD1, HELZ, HEPHL1, HEXIM1, HNRNPDL, HNRNPR, HOMEZ, HOXA1, HOXD3, HTR2A, IFIT1, IGF1R, IGFBP5, IL24, IL6, IL7, IPMK, IPO7, JMY, JUN, KCNJ2, KHDRBS1, KIAA0408, KIF13A, KIF1C, KIF2A, KIF5B, KLHL15, KLHL28, LASP1, LCE1A, LCLAT1, LCOR, LDHA, LIFR, LIN28B, MAFK, MAP3K13, MAPK8, MAPK9, MARCHF3, MBNL1, MCFD2, MCM9, MCTP1, MIDN, MMP1, MMP10, MRO, MSI2, MTPN, MXRA7, MYD88, NAA30, NARS1, NCALD, NCOA4, NEK3, NETO2, NFYA, NKX2-1, NPPC, NR2C2, NR2F2, NSD3, NUCLEOLIN, NUDCD1, NUFIP2, NUP50, OIT3, OSBP, PARD6B, PARK7, PAX6, PCGF6, PDCD10, PDE7A, PEAR1, PI4K2B, PIK3CA, PIM3, PIP5K1A, PLAGL2, PLD2, PM20D2, POLI, POLR1B, PPM1D, PPP1CB, PRAMEF7, PRAMEF8, PRICKLE2, PRKACB, PRKCA, PRNP, PRR14L, PSAT1, RAB22A, RAB5IF, RAN, RAP1A, RAP2B, RAPGEF1, RAPH1, RASA2, RASAL2, REG3A, RGL2, RGS17, RLIM, RMND5A, RNF141, RNF41, ROCK2, RUNX2, SATB2, SCO1, SEC63, SEMA3D, SERINC1, SERTAD3, SH3BP4, SH3GLB1, SIX1, SLAIN2, SLC12A5, SLC23A1, SLC39A9, SLC44A1, SLC45A4, SMAD2, SMAD4, SMAD9, SMCHD1, SMURF2, SNAI1, SNAI2, SNX4, SOCS3, SOCS6, SOD2, SON, SPATA13, SPATA18, SRC, SRGAP1, STAT1, STMP1, STOM, SUMO1, SYK, SYNM, SZRD1, TASOR, TBCEL, TBK1, TCF4, THRAP3, TJP2, TMEM70, TMEM97, TMPPE, TNF, TNFRSF9, TOP2A, TOR1AIP2, TP63, TPD52L1, TRIM4, TRIM71, TRIML2, TRMT5, TRNT1, TRPS1, TSC22D2, TSR1, TUT4, TYMS, UBXN2A, UFL1, UVRAG, VEGFA, VGLL4, VPS26C, WDR77, WIF1, ZBED3, ZEB1, ZEB2, ZMYM2, ZNF148, ZNF200, ZNF24, ZNF268, ZNF367, ZNF451, ZNF652, ZNF654, ZNF704, ZUP1, ZWINT
Column: 13195_2021_862_MOESM3_ESM.xlsx-Additional_file_3-hsa-miR-203a-3p
Caption: There were **3**  Additional file 3. The target genes of the DEmiRNAs identified by meta-analysis and ABMDA

Genes (233): AAR2, ABCC1, ACACA, ACAD8, ACOX1, ACTN4, AHCY, AKAP10, AMBRA1, AMOTL1, ANKRD52, ANP32E, APOC3, ARHGAP18, ATIC, ATP1B4, AWAT2, AXL, B4GALT7, BACE1, BAG2, BCL2L11, BCL6, BIVM, BKGD, BLCAP, BORCS5, BRSK1, BTG2, C1GALT1, CARD8, CBX5, CCNG1, CD3D, CDC6, CENPA, CENPL, CFAP97D1, CHAF1B, CHDH, CHMP1B, CHMP2A, CHPF2, CHRM3, CLN8, CRIPT, CTBP2, CTSD, CUL3, CYREN, DCAF16, DHRS13, DLGAP5, DVL1, EBNA1BP2, EEF1A1, EFNB2, ELOVL7, EVC, EXOSC2, FAM110A, FAM219B, FAM241A, FBXO31, FEM1A, FGD4, FHL2, FRRS1, FSIP2, FUNDC2, FUT1, G3BP2, GDE1, GK5, GPATCH3, GPR45, GRIK4, GRK3, GTPBP10, H6PD, HDHD2, HHIP, HLA-E, HNRNPA1, HNRNPA1L2, HNRNPDL, HNRNPF, HOXD10, HSPA12A, HSPA1B, HSPA9, ICOSLG, IGSF9, INPP5A, IPMK, IPO9, IRGQ, KCNH1, KCNJ11, KCTD2, KIAA1143, KIF6, KLHDC8A, KRTAP12-2, LBX2, LIMA1, LIMD1, LIX1L, LPIN3, MAP1S, MAP3K9, MAP4, MAPKAPK5, MBD3, MDM2, METTL27, MRPS14, NANOS1, NCBP3, NCSTN, NFIB, NFIC, NHLRC2, NOVA1, NRBP1, NSD2, NUDT4, ORC1, OTUD5, OTUD7B, PAFAH1B1, PAFAH2, PARP1, PAXIP1, PDK3, PGD, PHAX, PKMYT1, PLA2G2C, PLEKHG3, PNPO, POLR2E, PPFIBP1, PPT1, PRDX2, PSAP, PSD4, PTP4A1, PVR, RAB15, RAB32, RAN, RAPGEF1, RAPGEF2, RCAN1, RESF1, RFC5, RFWD3, RILPL1, RNPEPL1, RPA1, RPS15A, RUNDC1, S1PR2, SEC63, SEL1L3, SIRAL2, SIX3, SLC11A1, SLC11A2, SLC12A7, SLC24A4, SLC25A32, SLC25A43, SLC48A1, SLC5A5, SMC1A, SNX33, SOD2, SOX11, SPECC1L, SPI1, SRP19, SSR2, SSX2IP, SUCLG1, SULF2, SULT1B1, SUPT16H, SYNPO, SZT2, TASOR, TCF15, TCTN3, TFPI, TIAL1, TIMM50, TMED4, TMEM170A, TMT1A, TPM3, TRA2B, TSKU, TTYH3, TUFM, UBXN7, UFM1, UGDH, UQCR10, URGCP, USF2, USP6NL, USP9X, VAPB, WDR13, WDR46, WDR77, XPNPEP3, ZBTB8A, ZCCHC9, ZNF280B, ZNF285, ZNF329, ZNF394, ZNF408, ZNF445, ZNF460, ZNF574, ZNF703, ZNF708, ZNF878, ZNHIT6, ZNRF3
Column: 13195_2021_862_MOESM3_ESM.xlsx-Additional_file_3-hsa-miR-339-5p
Caption: There were **3**  Additional file 3. The target genes of the DEmiRNAs identified by meta-analysis and ABMDA

Genes (178): ABCB1, ACBD7, ACTA1, ACTC1, ADAMTS9, AGO2, AKT1, ANKRD40, AREL1, ARL10, ARPP19, ATP7A, B4GALT1, BMI1, BTF3L4, C4orf46, C5orf24, CALHM5, CASP8, CBX4, CCDC141, CCL2, CD164, CD9, CDC5L, CDC73, CDCA2, CDK1, CEMIP2, CEP19, CNBP, COIL, COL4A1, COPS7B, CRLF3, CRLS1, CXCL5, DDIT4, DGKB, DLC1, DNAJC21, EEF2K, EIF5A2, EIF5AL1, EMB, FGF2, FNDC3B, FOXC1, GALNT8, GEMIN6, HEXIM1, HMBOX1, HMGA2, HMGN1, HNRNPC, HOXC8, HOXD12, HSP90AA1, HSPA1B, HSPA5, IL15, IL6R, ILRUN, INHBA, KDM5B, KIAA1549L, KLHL15, KPNA2, LDLR, LMAN1, LRP6, LRRC4, LYPLA1, MAK, MARCKS, MAT1A, MCL1, MED13, MEIS1, MFAP3, MIEF1, MLEC, MLLT10, MOCS2, MOSMO, MPRIP, MRPL35, MRRF, MSANTD3-TMEFF1, MTA3, MTAP, MTMR9, MYADM, MYO10, NCAM2, NCK2, NDUFB6, NGDN, NHLRC3, NPM3, NUP62, OCRL, PBX3, PCDH1, PCMT1, PCNX1, PER2, PFDN2, PHF13, PHLPP1, PNISR, PRNP, PRRT2, PTP4A3, QSER1, RAB10, RAB31, RFK, RNF138, RNF141, RNF41, RUNX3, SAMD8, SC5D, SCIMP, SCO1, SDC2, SF1, SFT2D2, SIGLEC14, SIX3, SLC25A46, SMOC1, SMR3B, SNX24, SOX9, SPNS1, SREBF1, SREK1IP1, STX4, TAB2, TBC1D9, TGFBR2, TGIF1, TIMM10, TMEFF1, TMEM170B, TMEM68, TNPO1, TNPO2, TOP2A, TOR1AIP1, TP53INP1, TRIM37, TRIM67, TTYH3, TXNIP, UBE2Z, UHMK1, UTP4, VEGFA, VGLL4, WASL, WTIP, XRCC2, ZBTB18, ZBTB37, ZBTB47, ZBTB8B, ZNF324B, ZNF354C, ZNF431, ZNF460, ZNF573, ZNF703, ZNF724, ZNF740, ZZZ3
Column: 13195_2021_862_MOESM3_ESM.xlsx-Additional_file_3-hsa-miR-495-3p
Caption: There were **3**  Additional file 3. The target genes of the DEmiRNAs identified by meta-analysis and ABMDA

Genes (225): ABCC6, ADAR, ADO, AGO2, AHR, ALPK3, AMER1, ANK1, ANKRD13B, ANKRD52, AP2M1, AR, ARHGDIA, ARIH1, ARPP19, ASH1L, ATPAF1, B3GALNT2, BAZ2A, BBC3, BCL2L2-PABPN1, BEST3, BRPF1, C19orf47, C1D, C20orf96, CACNB1, CALM1, CALML3, CALR, CAMK2A, CASTOR2, CAVIN1, CCDC117, CCL11, CCND1, CCNF, CD40LG, CDADC1, CERS2, CHAC1, CHST6, CITED4, CLIP2, CLPB, COL1A2, CPSF7, CRTC2, DDA1, DDX6, DIRAS2, DLGAP3, DNAJC15, DNAJC24, DUSP9, DYRK2, E2F4, EFNA3, EIF4H, ETV3, FBRS, FBXL19, FHIT, FKBP8, FN3K, FNBP1, FOSL1, FOXA1, FOXJ2, GATAD2A, GDI1, GLUL, GNAI2, GPR61, GRINA, GRWD1, HACD2, HDLBP, HIVEP3, HMGA1, HNRNPAB, HOXA13, HOXB5, HOXD9, IGF1R, IGF2BP1, IL12RB2, ILK, IQSEC3, ITM2C, JUND, KCNH2, KIAA2013, KLHL28, KMT2D, LASP1, LPCAT3, LRRC58, LYN, MAP7D1, MARVELD1, MDM4, MEN1, METTL6, MEX3A, MINK1, MPLKIP, MRPL44, MSN, MTHFD2, MTHFR, MYH14, MYL12A, NAA50, NDOR1, NFIX, NGFR, NKAPD1, NPM1, NRBP1, NTRK3, NXPH3, ONECUT3, ORMDL3, P3H2, PABPN1, PADI1, PDGFB, PEDS1, PEDS1-UBE2V1, PGPEP1, PHB2, PHLDA3, PIEZO1, PIN1, PKM, PKNOX2, PLEKHA3, PLEKHJ1, PLEKHM1, POLD3, POTEG, POTEM, PPIF, PRELP, PRP4K, PRR13, PRRC2B, PRSS22, PSAP, PSMD3, PSMG1, PTPA, PTPRF, R3HDM4, RAB11FIP4, RAB15, RAP1GAP2, RBPJL, RGP1, RICTOR, RPP25, RPS6KA4, RREB1, RSRC1, RTBDN, SCAI, SDK1, SENP2, SERBP1, SESN3, SF3B3, SFN, SHMT2, SIX3, SLC25A21, SLC35H1, SLC47A1, SLC4A2, SLC7A5, SMC1A, SNX19, SOX2, SP1, SPATA6, SPATC1L, SPNS1, SPRY4, SPSB1, STK38, STK4, STMN3, STOML3, SUMO1, SUSD6, SUV39H1, SZRD1, TAGLN2, TAOK1, TBL1XR1, TBXA2R, TENT4B, THSD4, TLN1, TMEM184B, TMEM54, TMEM86B, TNPO2, TUBB2A, UBE2V1, UBE2Z, UBL5, UBTF, UNK, USP12, VPS37D, VSIR, WDTC1, WNT9B, ZBTB46, ZDHHC6, ZFP36, ZNF34, ZNF426, ZNF444
Column: 13195_2021_862_MOESM3_ESM.xlsx-Additional_file_3-hsa-miR-625-5p
Caption: There were **3**  Additional file 3. The target genes of the DEmiRNAs identified by meta-analysis and ABMDA

Genes (956): AAK1, ABCC4, ABCF3, ABHD16A, ABI2, ACOT7, ACOX1, ACTR2, ADAM10, ADAMTS4, ADAMTS5, ADD3, ADH5, AGL, AGO4, AGRN, AGTR1, AGTRAP, AIFM1, AIMP1, AKAP10, AKR1C3, AKR7A2, AKT1, ALDH1A2, ALDH3A2, ALDH5A1, ALDH9A1, AMIGO2, ANAPC16, ANKFY1, ANKRD12, ANPEP, ANTXR1, ANXA2, AP1G1, APAF1, APC, ARFIP1, ARFIP2, ARGLU1, ARHGEF33, ARID2, ARK2N, ARL10, ARL15, ARL5A, ARL5B, ARL5C, ARL6IP5, ARL8B, ARMC2, ARPC3, ASB6, ASNS, ASPH, ATG3, ATL2, ATP13A1, ATP1A1, ATP6V1C1, ATP6V1H, ATPAF1, ATXN10, ATXN1L, ATXN3, AURKA, AURKB, AXL, B4GALT1, BACH1, BAG5, BCAT1, BCL6, BCL7C, BET1, BPNT2, BRI3BP, BRPF3, BTBD1, BUD31, C3orf18, CAB39, CAB39L, CALU, CAMTA1, CARD11, CARHSP1, CARS1, CARS2, CASP3, CAT, CBFB, CBL, CBR4, CCDC137, CCDC82, CCL2, CCN1, CCND1, CCND2, CCNT2, CCR9, CCT2, CD109, CD36, CD68, CD81, CDC37, CDC40, CDC42BPB, CDC73, CDH13, CDH2, CDH6, CDHR1, CDK2, CDK4, CDK5, CDK5RAP3, CDK6, CDKN1B, CDKN2A, CDV3, CEBPB, CEP41, CEP55, CEP83, CFL2, CHAF1A, CHAF1B, CHD7, CHD8, CHD9, CHRAC1, CHRDL1, CHTOP, CHURC1, CIAO1, CIAO2B, CIAPIN1, CISD2, CKAP5, CLDN1, CLIC4, CLINT1, CLMP, CLTA, CLTC, CMSS1, CNDP2, CNNM3, CNOT10, CNOT12, CNOT6, CNOT6L, CNOT9, CNPPD1, COG2, COL4A2, COLGALT1, COPS3, CORO1B, CPD, CPEB4, CPT1A, CRAT, CREB3L2, CREB5, CREBRF, CS, CSE1L, CSF1R, CSNK1A1, CSNK1A1L, CSNK1G2, CSRP2, CTLA4, CTNNA1, CTNNB1, CTNNBL1, CTSA, CUL4B, CUTA, CUX1, CXCL5, CXCL8, CYFIP1, CYP1A1, CYP2U1, CYP51A1, DAG1, DBN1, DCAF10, DCAF17, DCAF7, DCUN1D2, DDB2, DDRGK1, DDX10, DDX17, DDX3Y, DEGS1, DEK, DENND1B, DET1, DHCR24, DHX40, DIAPH3, DIPK2A, DMD, DMTF1, DNAAF5, DNAJA1, DNAJB1, DNAJC19, DNAJC2, DNMT1, DOCK1, DOCK4, DOK2, DPP7, DPY19L1, DPYSL3, DR1, DRAP1, DSG2, DYNC2H1, E2F2, ECI1, ECPAS, EDEM3, EDN1, EEF1A2, EEF1E1, EEF2, EGFR, EHD1, EIF2B2, EIF2B5, EIF3A, EIF3C, EIF3CL, EIF3E, EIF3F, EIF3G, EIF3J, EIF4A1, EIF4E2, EIF4G2, ELK4, ENTPD1, EOGT, EPB41, EPB41L2, EPRS1, ERBB2, ERBIN, ERGIC1, ERI1, ERMP1, ESRRA, ETNK2, ETS1, EXOC2, EXOC3, EXOC7, EXOSC2, EZH1, F5, FADD, FADS1, FAM120A, FAM135A, FAM177A1, FAM199X, FAM3C, FAM76A, FAM91A1, FAR1, FASTKD1, FBXW7, FCAMR, FDFT1, FEZ2, FGF2, FGF7, FGL2, FIP1L1, FITM2, FKBP3, FLI1, FLNA, FLNB, FLT1, FMNL2, FMNL3, FNDC3B, FOS, FOXE1, FOXK1, FOXO3, FSTL1, FUBP1, FUBP3, FYRD1, GABARAPL1, GALC, GANAB, GAPVD1, GAR1, GATM, GCFC2, GCLC, GCSAM, GEMIN5, GEN1, GET1, GHITM, GID4, GLB1, GLG1, GLIPR1, GLIPR2, GMPPA, GMPS, GNA13, GNAS, GNB4, GNL3L, GNPNAT1, GOLPH3, GOLT1B, GPAM, GPM6B, GPT2, GRPEL1, GSK3B, HAL, HAX1, HBP1, HDHD5, HERC4, HHIP, HIF1A, HIVEP2, HK2, HLA-DPA1, HMGCS1, HNRNPA3, HNRNPF, HOMEZ, HSD17B12, HSD17B7, HSDL1, HSPA4L, HTRA1, ICAM1, IER3IP1, IFIT5, IFNGR1, IFT25, IFT38, IGF2R, IKBIP, IKBKE, IL13RA1, IL17A, IL17RB, IL2, IL3, IL6, INA, INPP5A, INPP5D, INPP5F, INTS10, INTS4, INTS6, INTS7, INTS8, IPO8, IRAG1, IRAK3, IRF2BP2, ITGB4, ITGB5, ITK, JADE1, JARID2, JCHAIN, JUN, JUNB, JUP, KANK2, KANSL1, KBTBD2, KCNN3, KCTD3, KCTD5, KDM1A, KDM3A, KIF14, KIF22, KIF3A, KIRREL1, KLF9, KLHL28, KLHL42, KLHL5, KMT5A, KPNA5, KRAS, KRCC1, KRT6B, KRT80, L2HGDH, LANCL3, LARS1, LAT2, LCLAT1, LCORL, LDOC1, LEMD3, LIN7C, LNPK, LNX2, LONP2, LPGAT1, LPL, LRIF1, LRRC3C, LRRC40, LRRC59, LSG1, LSM3, LTN1, LUC7L, LUC7L2, LUC7L3, LUZP1, LY6K, MACC1, MACROH2A1, MAFB, MAN1A2, MAP3K10, MAP3K14, MAPK13, MAPK14, MARCKS, MARF1, MARVELD1, MASTL, MAT2B, MATR3, MAVS, MBLAC2, MBNL3, MCAM, MCM8, MDN1, MECP2, MECR, MEF2A, MEIS1, MEST, METAP2, MEX3C, MFF, MGST2, MIA2, MIA3, MIDN, MITF, MKLN1, MLH1, MMP16, MMS22L, MMUT, MORC3, MOSPD2, MOV10, MPP2, MPZL1, MRPL16, MRPL18, MRPS27, MRPS34, MRS2, MSH2, MSH6, MSI2, MTAP, MTARC1, MTARC2, MTFMT, MTFR1L, MTHFD2, MTNAP1, MTREX, MUS81, MXI1, MYB, MYBL1, MYC, MYD88, MYG1, MYLK, MYO10, MYO1D, MYO1E, MYO6, N4BP1, NAA16, NAA25, NAA50, NAMPT, NARS1, NASP, NCAPD2, NCAPG, NCKAP1, NEMP1, NES, NEU1, NEUROG1, NFAT5, NFATC2IP, NFIX, NFKB1, NFYC, NHERF2, NKX3-1, NMD3, NOB1, NOLC1, NOS3, NOTCH2, NOVA1, NR1H3, NR3C1, NSA2, NSD3, NSUN5, NT5E, NUCKS1, NUP155, NUP42, NUP62, OAZ1, OBSCN, OGFOD1, OLR1, ORMDL3, OSBPL10, OSBPL9, OSTM1, OTULIN, OVCA2, OXCT1, OXNAD1, P3H3, PACSIN2, PACSIN3, PAK2, PALD1, PALLD, PALS1, PAM16, PAPOLA, PATJ, PAXBP1, PAXX, PBRM1, PCCA, PCCB, PCDH9, PCNT, PCYOX1, PDAP1, PDCD10, PDCD4, PDE12, PDE3A, PDK1, PDLIM5, PDPR, PEA15, PEBP1, PELI1, PFDN4, PGRMC2, PHACTR2, PHC2, PHEX, PHF14, PHF6, PHGDH, PICALM, PIK3CA, PIK3R1, PKIA, PKN2, PLAUR, PLCG1, PLEKHA2, PLEKHA5, PLK1, PLS1, PLXND1, PNPLA4, PNPLA8, PNPT1, PODXL, POGLUT2, POGLUT3, POLE3, POLE4, POLR1B, POLR1G, POLR2C, PPFIBP1, PPL, PPM1G, PPP2R2A, PPP5C, PRAF2, PRKAR1A, PRKAR2A, PRKCI, PRRC1, PRSS21, PSAT1, PSEN1, PSIP1, PSME3, PSME4, PSMG1, PTAR1, PTEN, PTMS, PTN, PTPRJ, PUS7, PYGL, QPCTL, QRICH1, QTMAN, RAB11FIP2, RAB13, RAB14, RAB23, RAB27B, RAB2A, RAB30, RAB34, RAB3B, RAB3IP, RAB5C, RAB6A, RAB6C, RAB6D, RAC1, RAD1, RAD23B, RAD51, RAI14, RANGAP1, RAP1B, RAPGEF2, RAPH1, RARS1, RBAK, RBM22, RBM42, RBPJ, RCN2, RCOR1, RDH13, RESF1, RETSAT, REV1, RGL1, RHEB, RHOA, RICTOR, RIF1, RING1, RIOK2, RNF123, RNF2, RO60, RORA, RP2, RPAP1, RPL39, RPRD1A, RPS20, RPTOR, RRAGA, RREB1, RRM2, RSF1, RTF2, RTN3, RUNX2, S100A11, S1PR1, SACM1L, SAMHD1, SANBR, SAP30L, SARAF, SCAMP1, SCAMP4, SCD, SDCBP, SEC14L4, SEC24B, SECISBP2, SEL1L, SELE, SELENOT, SEPTIN11, SERGEF, SERTAD2, SGPL1, SH3BP4, SH3PXD2A, SHANK2, SHC3, SIN3A, SIRT1, SKI, SKIC3, SLC11A2, SLC12A4, SLC1A5, SLC25A19, SLC25A40, SLC27A2, SLC30A1, SLC30A7, SLC33A1, SLC35A1, SLC35F2, SLC38A5, SLC39A10, SLC39A14, SLC7A1, SLC7A11, SMAD1, SMAD2, SMAD3, SMAD4, SMAD5, SMARCA4, SMARCD2, SMARCE1, SNAP29, SNTB2, SNX6, SOCS1, SOCS3, SOCS6, SOX6, SP1, SPCS1, SPECC1, SPI1, SPIN1, SPRED1, SRPK2, SRSF1, SRSF2, SSH2, SSU72, SSX2IP, STAG2, STAT1, STAT3, STIM1, STK24, STRBP, STRN, STRN3, STX5, STXBP2, SUPT5H, SUZ12, SWSAP1, SYNE2, SYPL1, SYT6, TAB2, TACSTD2, TADA2B, TAF5L, TAPT1, TBC1D14, TBC1D8B, TBCA, TCEA1, TCF12, TCF4, TCF7L2, TDRD6, TERF1, TFAM, TFCP2, TFPI, TGM2, THBS1, THOC7, THRB, TICAM2, TIMM13, TIMM8A, TJP1, TLCD5, TLE4, TM6SF1, TMBIM6, TMEM123, TMEM167A, TMEM33, TMOD3, TMT1A, TMTC3, TMX3, TNFAIP2, TNFRSF10A, TNPO1, TOMM20, TOMM34, TP53, TP53INP1, TPBG, TPD52, TPM1, TPP2, TPRKB, TRAK1, TRAM1, TRIM24, TRIM32, TRIO, TRIP13, TRMT1, TRPS1, TSHZ3, TSLIG3B, TSPAN14, TSPAN3, TTC8, TTF1, TWF1, TWSG1, TXNDC12, TXNIP, TXNRD1, TYRP1, TYSND1, UAP1, UBA2, UBA3, UBE2D2, UBE2D3, UBE2G1, UBE2H, UBE2J1, UBE2J2, UBE2K, UBL3, UBQLN1, UBQLN2, UBR4, UBTD2, UBXN1, UBXN2B, UFL1, UGDH, UGT8, UPF2, UQCRB, UQCRFS1, USP8, VAMP3, VANGL1, VAV2, VBP1, VCAM1, VCPIP1, VEZF1, VHL, VPS18, VPS35L, VPS36, VPS4B, WBP1L, WDFY1, WDR11, WDR82, WEE1, WNK1, WNT3, WNT5A, WT1, WWC1, XPC, XPNPEP1, XPO1, XPR1, YARS1, YBX3, YEATS2, YWHAZ, ZBTB18, ZBTB38, ZDHHC6, ZFP36, ZIC3, ZKSCAN1, ZKSCAN5, ZNF148, ZNF160, ZNF207, ZNF236, ZNF248, ZNF254, ZNF260, ZNF273, ZNF28, ZNF300, ZNF384, ZNF431, ZNF460, ZNF468, ZNF492, ZNF493, ZNF500, ZNF561, ZNF611, ZNF644, ZNF652, ZNF669, ZNF678, ZNF699, ZNF703, ZNF714, ZNF792, ZNF83, ZNF98, ZNRD2, ZSWIM6
Column: 13195_2021_862_MOESM3_ESM.xlsx-Additional_file_3-hsa-miR-155
Caption: There were **3**  Additional file 3. The target genes of the DEmiRNAs identified by meta-analysis and ABMDA

Genes (101): ABHD12, ABI2, ACSM2A, ACSM2B, AGPAT5, ANP32B, APP, ARID1A, ARL10, ATP5MK, BACH2, BCL2L1, C17orf58, CAD, CADM1, CALM2, CCNB1, CES3, CITED2, CKS2, CLUH, DAZAP2, DENND5B, DLC1, DOCK7, EPHX4, ERN1, FBXL3, FHL2, FKBP14, FNDC3A, FYN, GABRB3, GNAT1, GPR141, HAT1, HMGA2, HMGB1, HMGB2, HMGXB4, IGF1R, INCENP, JAG2, KAT7, KCNB1, KLF7, KLHL15, KPNA2, LHFPL6, LMNB2, LYRM2, MANBAL, MAP7, MOSMO, MRPS21, MT2A, MYO10, NDUFS1, NFIX, NUCLEOLIN, OLR1, PCGF3, PIAS1, POU2F1, PRRC2C, PTP4A1, PTPRF, RAB3IP, RAB5C, RAD23B, RAPH1, RBM23, RBM27, RPS3, RTL8A, SCAMP1, SCAMP2, SEL1L3, SKIL, SLC44A1, SMARCA5, SMC3, SNRPB, STARD8, TLCD5, TMPRSS12, TOP1MT, TP53INP1, TRA2B, TSC22D2, UBASH3B, URM1, USP28, VEZF1, WAC, ZCCHC2, ZFYVE21, ZMIZ1, ZNF107, ZNF117, ZNF704
Column: 13195_2021_862_MOESM3_ESM.xlsx-Additional_file_3-hsa-let-7a-2
Caption: There were **3**  Additional file 3. The target genes of the DEmiRNAs identified by meta-analysis and ABMDA

Genes (84): ABCG2, ACBD5, AGMAT, AGO2, ALDH1A2, AMOTL1, ANP32E, AP3B1, AR, ARL6IP1, ATP6V1C1, B2M, BID, BMI1, CBS, CCDC14, CCN2, CCNT1, CCT4, CD302, CDC25A, CDK2AP1, CLCN3, CMTM6, COMMD3-BMI1, DROSHA, DYRK2, EI24, ERBIN, ERGIC2, FRK, GRPEL2, HOXA10, HOXA9, IGFBP5, IPO7, KLHL15, LPP, LRIG2, LY75, LY75-CD302, MLX, MRPS30, MYC, NACC1, NFATC2IP, NRIP1, NUCKS1, NUS1, OBI1, PABPC4L, PPIF, PREPL, PRKAA1, PTAR1, PTPN14, RAB1A, RARB, RBBP6, RHNO1, RNF44, RPS4X, RPS6KA5, RSBN1, SH3BP5, SH3GLB1, SUB1, SULT1B1, TBC1D15, TENT4A, TM9SF3, TMEM117, TMEM68, TNPO1, TUBB2A, UBE2D3, UBE2E3, USP46, VSNL1, WASF2, YWHAG, ZFX, ZNF431, ZNF585A
Column: 13195_2021_862_MOESM3_ESM.xlsx-Additional_file_3-hsa-miR-16-2
Caption: There were **3**  Additional file 3. The target genes of the DEmiRNAs identified by meta-analysis and ABMDA

Genes (78): ACAP2, ALDOA, APOH, ARL3, BCLAF3, BMPR2, CBX6, CCDC18, CD109, CD274, CEBPD, COLEC10, CSNK2A1, CSRP3, CYB561D1, DNAJC5G, EDARADD, ENAH, EREG, FAM163A, FPR1, GJB1, GLO1, GPR146, GPR180, H2BC12, HOMER2, HORMAD2, IDH3B, IMMP2L, ISY1-RAB43, KANK4, LIFR, LSAMP, MC2R, MICB, MTMR7, MTRF1L, NAT9, NFAT5, NFATC3, NODAL, PAPLN, PDCD10, PDE3A, PEBP1, PER2, PIP5K1C, PLCG1, PROX2, PRR15, PSMB5, PTGDR2, PTPRT, RAB3C, RETSAT, RPL13A, SIKE1, SLC22A23, SLC27A4, SLITRK4, SNAP25, SNED1, TBCA, TMEM151A, TMEM67, TNFSF15, TNPO1, TRAF7, TRIM10, TRMT5, XIAP, ZBTB39, ZFP36L1, ZMYM2, ZNF490, ZNF585B, ZNF664
Column: 13195_2021_862_MOESM3_ESM.xlsx-Additional_file_3-hsa-miR-103a-2
Caption: There were **3**  Additional file 3. The target genes of the DEmiRNAs identified by meta-analysis and ABMDA

Genes (67): ACIN1, ACVRL1, AP2S1, AP5Z1, ASCL5, BAG5, BAP1, BICDL1, CARM1, CBX6, CCDC71L, COLGALT1, CTDNEP1, DDI2, DNMBP, DOT1L, DPY19L1, EFHD2, EN1, EPHA2, FAM43A, GIPC1, GPR20, GRAMD1B, HAAO, HNRNPA0, IL21R, INO80E, KDELR1, KHSRP, LBX1, LIMS2, MAP2K3, MPRIP, MVK, MYH11, NDRG1, NEUROD2, NFIX, NIBAN2, NKX2-2, NKX6-2, NLRP2, PER1, PIGO, PLEKHG5, RAI1, RBM23, RHOA, RNF40, RPTN, RTN4RL2, SDK1, SEMA6B, SEPTIN9, SHANK3, SKI, SLC39A1, SMYD5, STX1A, STX4, TFAP2B, TOM1, TOR4A, UBQLN4, WFIKKN2, ZBTB46
Column: 13195_2021_862_MOESM3_ESM.xlsx-Additional_file_3-hsa-miR-128-2
Caption: There were **3**  Additional file 3. The target genes of the DEmiRNAs identified by meta-analysis and ABMDA

Paper: PMC8272278 (part 3 of 3)
